Gene lists read by software from the paper's tables and supplementary files (Rummagene). Names were converted to human gene symbols, whatever the organism studied; row order is not kept.

Genes (336): ABCC6, ABCE1, ABITRAM, ACTR10, ADAT2, AGTR2, AHNAK2, AIMP2, AK6, AKNA, AKR1B1, ALAS1, ALS2CL, AMN, ANGEL1, ANKRD10, AP4E1, ARG2, ARID1A, ARMC3, ASPDH, ASPSCR1, ASXL1, ATL2, ATMIN, ATP2A3, ATP5F1B, ATP5MC3, ATP5PB, BAAT, BCAR1, BEND3, BIRC2, BTF3, BUB3, CA8, CALCOCO1, CARD6, CARS2, CCDC18, CCDC24, CCL28, CD163, CD300LF, CDC42BPA, CDCA3, CDH8, CDON, CENPE, CENPH, CFAP276, CFAP418, CIAPIN1, CLPB, CMSS1, COA7, COG1, COMTD1, COPS5, COX5A, CPA5, CRISPLD1, CRNKL1, CYGB, CYP2U1, DAB2, DECR1, DENND2A, DERL3, DGKI, DLEU7, DMWD, DNAAF19, DNAH6, DNAJA3, DNAJB6, DNALI1, DND1, DOP1A, DPH5, DPM1, DRC11, DUS4L, DYNLRB2, DYSF, EBF2, ECH1, EIF2AK3, ELFN1, ELP4, EMC9, EMG1, EMILIN2, EPB42, EPN2, EXOSC7, FAHD2A, FAM133B, FAM184A, FAM20A, FAM20B, FAM216A, FANCA, FBXL5, FBXO28, FBXO4, FGF14, FGFR4, FHIP2B, FITM2, FNDC1, FSD2, FYB1, FZD9, GALNT17, GALR2, GAPDH, GARS1, GART, GET1, GLIPR2, GMPPA, GNG11, GOT1, GPCPD1, GPN3, GPR101, GPR137C, GPS1, GSTP1, GTF2B, GUCY2D, GUSB, H2AZ1, HAGH, HAX1, HDHD3, HDIP1, HERC4, HIC2, HIGD1A, HIRIP3, HMGB2, HOMER2, ICA1, IDH3B, IFI35, IFT22, IFT57, IL1R1, INVS, IQGAP1, IQGAP2, IRF7, ISOC2, ITGA7, KDM1B, KDM3B, KLHDC2, KLHL15, KMT5B, KSR1, LARP6, LHX6, LIAT1, LONP2, LYVE1, MAGOH, MALSU1, MAPK15, MDH1, MDH2, MEAF6, MEAK7, MED31, METTL17, MGMT, MIF4GD, MLST8, MRI1, MRPL14, MRPL16, MRPL3, MRPL40, MRPL9, MRPS15, MTX1, MYDGF, MYOF, NAA16, NCAPD3, NDUFA10, NDUFAB1, NDUFB6, NDUFS5, NPPC, NPRL2, NSMCE4A, NUBP1, NUP188, NUP42, OAS1, OTOG, PAM, PARL, PCDH12, PCGF1, PCNA, PDGFRB, PELI3, PERM1, PEX16, PGAP2, PHB2, PIERCE1, PIGC, PKD2, PKM, PLCE1, PLEKHB2, PMPCB, POLDIP3, POLH, POLK, POPDC2, PPA1, PPIF, PQBP1, PRDM10, PRDX2, PRDX5, PSMA1, PSMA5, PSMA6, PSMB2, PSMB3, PSMB6, PSMG2, PSPC1, PTMA, PTPN18, PTRHD1, PWP1, RAB30, RANBP3L, RARS2, RBM17, RBM43, RECK, RETSAT, RFTN2, RGS16, RIOX2, RMC1, RNF168, RPA1, RPL10L, RRP36, RUVBL1, RWDD4, SCAND3, SCARA5, SCRN3, SCYL2, SDHB, SDS, SEC24B, SELE, SELENOK, SIMC1, SIRAL1, SLC13A3, SLC15A2, SLC25A11, SLC30A7, SLC7A7, SLC9B2, SLF1, SLFNL1, SMARCAD1, SNRPB, SNRPD3, SNUPN, SNW1, SNX7, SOD2, SPAG6, SPATA6L, SPRY3, SRM, STN1, SWT1, TACR1, TAF3, TALDO1, TBCD, TBX18, TBX3, TCAF1, TCFL5, TENT4B, TLK2, TMEM185A, TMX2, TOX3, TP53, TPST1, TRAPPC13, TRIOBP, TRMT13, TSEN34, TSLIG3B, TSR2, TUBA1B, UBE2C, UBE2J1, UBFD1, UNC13D, UNC50, UQCC6, UQCRC1, UQCRFS1, UROD, USP39, VPS51, WFIKKN2, YIF1A, ZCCHC8, ZNF142, ZNF18, ZNF296, ZNF429, ZNF444, ZNF583, ZNF646, ZNF845
Column: 41386_2021_1027_MOESM1_ESM.xlsx-Male_NAc_shell-Unnamed_3
Caption: and 1097 DE genes in male NAc core, shell, and VTA (Fig. 2C, Table **S1**)  Supplementary Table 1

Genes (1015): AAK1, AASS, ABCC6, ABCD2, ABHD14B, ABHD2, ABI2, ABITRAM, ACAT2, ACBD5, ACIN1, ACSS1, ACTMAP, ACTR2, ACTR6, ADAM22, ADAM33, ADAM9, ADAMTS10, ADAMTS15, ADAMTS3, ADAMTS7, ADAMTSL2, ADARB1, ADARB2, ADCY4, ADCY6, ADGRB3, ADGRL3, AFAP1L2, AGAP1, AIF1L, AIFM3, AJUBA, AKAP11, AKAP17A, AKAP19, AKAP6, AKT3, ALG11, ALG5, ALKBH6, ALX3, AMOT, ANK2, ANK3, ANKH, ANKRD13A, ANKRD29, ANLN, ANO3, ANXA1, APPBP2, ARB2A, ARFGEF3, ARFIP2, ARHGAP1, ARHGAP6, ARHGEF1, ARID4B, ARL1, ARL4D, ARL5A, ARMCX3, ARMCX4, ARMH4, ARPP21, ARSI, ART4, ARVCF, AS3MT, ASB6, ASGR2, ASXL1, ASXL2, ATF2, ATG16L2, ATG2A, ATG4C, ATP11A, ATP2B3, ATP2C1, ATP5MK, ATP6V0E1, ATRN, ATXN2, AVL9, BACE1, BAX, BCAT2, BEND6, BFSP2, BICRA, BID, BPIFA1, BRAF, BRAT1, BRI3, BRINP3, BST2, BTBD3, BZW1, C11orf96, C14orf132, C16orf54, C16orf90, C17orf100, C17orf75, C1QB, C1QTNF2, C21orf91, C2orf69, C3, C5AR1, C6orf47, C8orf34, CA10, CABP7, CALB1, CALHM2, CALM1, CALR, CAMK1D, CCDC134, CCDC18, CCDC186, CCDC88C, CCDC89, CCK, CCL24, CCNE1, CCNJL, CCNL2, CCNT1, CCSER2, CD274, CD300LF, CD63, CD81, CDC42BPA, CDC50A, CDCA4, CDH23, CDH7, CDK12, CDKL5, CDKN1A, CEACAM16, CEBPD, CELF2, CEMIP, CEP85L, CFAP46, CHAD, CHAT, CHRM2, CHRM3, CHST2, CHST3, CHST9, CHSY1, CISD3, CKLF, CKS1B, CLCN4, CLMN, CLVS1, CMTM3, CNIH3, CNTD1, CNTN1, COA6, COL11A2, COL26A1, COL2A1, COL4A6, COLGALT1, COPG2, COPZ2, COQ8B, COX11, COX7A1, CPD, CPNE7, CRACR2B, CRK, CRKL, CSTB, CTDNEP1, CTNNA2, CTTNBP2NL, CTXN1, CTXN3, CUL7, CXCL14, CYB5D1, CYP51A1, DAZAP1, DBNDD2, DCLK1, DCXR, DENND11, DENND3, DENND5A, DHRS3, DLAT, DLG2, DLK1, DLX4, DMAC2L, DMRTA2, DNAL1, DNM1L, DNM3, DNMBP, DOCK6, DOCK8, DPP7, DPP8, DTNA, DUSP19, DYNC1LI2, DZANK1, DZIP1, ECD, ECE1, ECHDC2, EDEM3, EDNRB, EFCAB12, EFEMP2, EFHD2, EFR3A, EHBP1L1, EIF1AX, EIF4EBP1, EIF4G2, EIF5A2, ELAPOR2, ELAVL3, ELL2, ELMO3, ELOVL2, ELOVL6, EMC6, EMILIN2, EML1, EML5, ENPP2, ENPP4, EPOR, EPS15, EPS8L2, ERBB2, ERBB4, ERMN, ERMP1, ERO1A, ERRFI1, ESRP2, ESRRB, ETV1, ETV6, EXOC6, EXOSC6, FAM120C, FAM13A, FAM13C, FAM163A, FAM168A, FAM169A, FAM177A1, FAM186A, FAM20A, FAM227B, FAM50A, FARP1, FAU, FBXL12, FBXL17, FBXL3, FBXW7, FCER1G, FCGRT, FEM1B, FGF12, FGFR2, FKBP7, FKTN, FMNL2, FMO1, FOXN3, FOXP4, FPGS, FRMD5, FRMPD4, FRS2, FRZB, FSD1L, FXYD1, GAB2, GABRG1, GABRG2, GADD45G, GALNT1, GALNTL6, GALR2, GATM, GCHFR, GCLM, GFRA1, GGACT, GHDC, GID4, GJB1, GJB6, GJC3, GLI1, GLP1R, GLRA1, GMFB, GNAI1, GNG10, GNG11, GNG12, GNPTG, GOLGA1, GOLGA3, GPATCH11, GPC4, GPM6B, GPR17, GPX3, GRAMD4, GRB10, GRB14, GRID2, GRIK1, GRIN2A, GRIN3A, GRM5, GRM8, GTF2IRD1, GTPBP10, GTPBP2, GTPBP4, GUCY2D, HECW1, HEPACAM, HIC1, HIPK2, HIPK3, HIPK4, HIVEP2, HIVEP3, HMBOX1, HMG20B, HMGN1, HOOK2, HS3ST2, HSPA8, HSPA9, HSPB8, HSPG2, IARS1, IARS2, ID3, IDH2, IER5, IER5L, IFFO1, IFT80, IGF1R, IGSF11, IKBKE, IL18BP, IL34, INKA2, IP6K2, IPO8, IQGAP3, IQSEC1, IRX1, IRX2, IRX4, ISOC1, ISYNA1, ITCH, ITGA7, ITGA9, ITGB8, ITM2C, ITPR1, ITSN1, JAZF1, JUND, KANSL2, KCNA1, KCNA2, KCNC4, KCNH4, KCNJ10, KCNJ3, KCNK3, KCNRG, KCTD5, KCTD7, KDELR1, KDM7A, KIAA0232, KIF1B, KIF1C, KIF22, KIF2A, KIF5B, KIF5C, KIF6, KIFC1, KIRREL1, KLF9, KLHDC8B, KLHL11, KLHL20, KLHL30, KLHL35, KRT17, KYAT3, LAMA5, LAMB1, LAMP5, LANCL2, LARP4B, LETM2, LGI2, LIFR, LIG3, LIMCH1, LIMD2, LMAN1, LMF2, LMX1A, LOXL3, LPAR5, LPGAT1, LRAT, LRP2, LRRC10B, LRRC58, LRRK2, LRRN1, LSM6, LTBP2, LUZP2, LY6H, LYAR, LYL1, MAB21L2, MAGIX, MAP1B, MAP2, MAP2K4, MAP2K7, MAP6D1, MAP9, MAPK6, MAPK8, MAPK9, MARCHF8, MARCKS, MARF1, MBD6, MBNL1, MBP, MCM3, MCTP1, MDK, ME1, ME2, MEGF6, MEI1, METRNL, METTL15, MEX3C, MFAP3L, MFHAS1, MGAT1, MIB1, MID2, MIMS1, MMGT1, MMP23B, MOB1B, MOB3B, MOBP, MORF4L2, MOSMO, MOV10, MPHOSPH9, MPZL3, MRPL47, MRPL52, MSX1, MTAP, MTF1, MTMR2, MTPN, MVB12B, MYH10, MYH14, MYO1D, MYO5A, MYT1L, NAB1, NABP1, NACC2, NAGA, NAGLU, NAPB, NAPG, NAPSA, NAV3, NBL1, NCALD, NCAM1, NCAM2, NCKAP1, NCOA7, NDOR1, NDUFS5, NEBL, NEGR1, NEIL1, NEK7, NETO1, NFIB, NFIX, NFRKB, NID2, NINL, NIT2, NKAIN2, NKD2, NKIRAS1, NLRX1, NMB, NNAT, NOL3, NOTCH1, NPR1, NPR2, NR1H3, NR2C2, NR4A2, NRAS, NRROS, NRXN1, NSF, NSUN4, NT5C3A, NTRK2, NUDCD1, NUDT17, NUDT21, NUFIP2, NUP88, NYAP2, OAF, ODAD1, ODR4, OLFML2B, OLR1, OMG, OPA1, OPCML, ORAI3, OSBPL1A, OST4, OTOG, OTUD5, OTUD7B, OXR1, OXSR1, P2RY14, P4HA3, PACS2, PADI2, PAFAH1B1, PAFAH1B3, PAK3, PAK5, PANK3, PAQR8, PARP1, PARP2, PCBD1, PCDH17, PCDH9, PCYT1B, PDP2, PDYN, PDZD2, PEA15, PEX5L, PFDN5, PGGHG, PHACTR1, PHF20, PHF20L1, PHF8, PHLPP1, PHYHD1, PICALM, PIK3R1, PIP4K2A, PITX3, PKIG, PKP4, PLA2G15, PLAGL1, PLCG1, PLCG2, PLCXD3, PLD2, PLEKHG2, PLEKHH3, PLEKHM2, PLOD1, PLP1, PLPP5, PLSCR1, PLTP, PMFBP1, PNKP, PNPLA4, POLR1A, POMC, POP1, PPFIA3, PPM1E, PPM1L, PPP1R16B, PPP1R17, PPP2R5C, PPT2, PRDM5, PREX2, PRKAB1, PRKAR2A, PRKCB, PRKCE, PRKCI, PRKG2, PROSER3, PROX1, PRUNE2, PSME1, PSTPIP1, PTEN, PTGES, PTGR3, PTPN11, PTPRH, PTPRT, PURB, PXMP2, PXMP4, PYCR1, PZP, QKI, QTMAN, RAB10, RAB34, RAB3C, RAB6A, RAI2, RAMP2, RANBP10, RANBP6, RAPGEF4, RARG, RASGEF1B, RASGRP3, RASSF2, RASSF4, RBL2, RBM10, RBM24, RBM3, RBPMS2, RDH10, RDX, REPS2, RESP18, RFC1, RFX1, RGL3, RGMB, RGS14, RGS2, RGS20, RGS5, RHNO1, RHOU, RIC3, RIMKLB, RING1, RIPPLY3, RLN3, RMND5A, RNF130, RNF141, RNF144A, RNF181, RNF34, RO60, RPL10, RPL23, RPL32, RPLP1, RPRD1A, RPS14, RRAD, RRAGB, RREB1, RRS1, RTKN2, RUFY3, RUSF1, RWDD2A, SACK1H, SAMD4A, SAMD5, SAMD8, SANBR, SAP25, SAP30, SAPCD1, SC5D, SCARF2, SCD, SCN5A, SCN7A, SCN8A, SCNN1A, SCYL1, SDAD1, SDC4, SDS, SEC61B, SEC61G, SELENOS, SELENOT, SEMA3E, SEMA4D, SEMA6A, SEMA6C, SEMA7A, SENP2, SEPTIN8, SERINC4, SERPINA11, SERPINB6, SESN3, SETD1A, SGK3, SH3BGRL, SH3BGRL3, SH3GL1, SH3GLB1, SHISA3, SHISA5, SHISA6, SHROOM3, SIPA1L2, SIX5, SKIC2, SKIC3, SKIL, SLC12A2, SLC12A4, SLC12A6, SLC12A7, SLC12A9, SLC16A3, SLC17A8, SLC17A9, SLC18A3, SLC1A2, SLC22A23, SLC24A2, SLC25A13, SLC25A24, SLC25A34, SLC25A48, SLC26A6, SLC27A3, SLC30A3, SLC30A4, SLC30A9, SLC31A1, SLC35B1, SLC35D3, SLC36A2, SLC44A1, SLC4A1AP, SLC4A4, SLC6A5, SLC7A14, SLCO3A1, SLX4, SMAD3, SMARCC1, SMCO2, SMIM10L1, SMOX, SNAP25, SNCAIP, SNRPA, SNX19, SNX27, SORCS1, SORD, SOS1, SOWAHB, SOX14, SPC24, SPECC1, SPIDR, SPINT2, SPOCK1, SPON2, SPOPL, SPRED1, SPTBN1, SPTBN5, SQLE, SRD5A1, SRPRB, SRPX2, SRRT, SRSF10, SSC5D, ST6GAL2, ST8SIA3, STAB1, STAC2, STAP2, STARD4, STK11IP, STOX2, STRA6, STX5, STYX, SUCLA2, SUOX, SURF4, SVIL, SYN2, SYNDIG1, SYPL1, SYTL5, TAF1C, TARS3, TAS1R2, TBC1D19, TBC1D4, TBCCD1, TBX6, TCF19, TCF3, TCF4, TCF7L1, TCP11L1, TECTA, TEKT5, TFAP2B, TGFA, TGFB1I1, THRSP, TIGD2, TLCD3A, TLCD4-RWDD3, TM9SF3, TMA16, TMC8, TMCC1, TMCC2, TMCC3, TMED5, TMEFF1, TMEFF2, TMEM140, TMEM150A, TMEM167A, TMEM168, TMEM170B, TMEM178B, TMEM179B, TMEM200B, TMEM222, TMEM229A, TMEM229B, TMEM39B, TMEM51, TMEM72, TMEM86A, TMOD2, TMSB10, TMTC2, TMX3, TNFRSF12A, TNIK, TNKS2, TNR, TOGARAM2, TOMM40L, TOMM70, TOR2A, TP53I13, TP53INP2, TPBG, TPCN1, TPI1, TPPP, TRAK2, TRIM10, TRIM11, TRIM31, TRIM33, TRIM35, TRIM36, TRIM37, TRIM44, TRIM47, TRIM66, TRIM67, TRIP12, TRIP6, TRMT44, TRPC7, TSC22D3, TSEN54, TSGA10, TSHZ1, TSLIG1, TSPAN4, TSPYL4, TTBK1, TTC3, TTLL5, TTLL7, TUBA8, TYROBP, UBAC2, UBE2Q2, UBE2U, UGT8, UHMK1, UNC13C, UNC13D, USF3, USP19, USP31, USP8, UTP18, VAMP7, VANGL1, VPS13A, VPS28, VPS36, VPS41, VSTM4, VTN, WAC, WASF3, WDR7, WIF1, WNK3, WWC2, XIAP, XIRP1, XRCC4, XYLB, XYLT1, YAE1, YBX1, YES1, YIF1B, YIPF5, YTHDF2, ZBTB25, ZBTB39, ZFAND4, ZFC3H1, ZFP36L2, ZFPM2, ZFYVE9, ZIK1, ZMAT3, ZNF101, ZNF106, ZNF142, ZNF169, ZNF180, ZNF287, ZNF385B, ZNF385D, ZNF429, ZNF488, ZNF513, ZNF521, ZNF536, ZNF597, ZNF664, ZSWIM8
Column: 41386_2021_1027_MOESM1_ESM.xlsx-Male_VTA-Unnamed_3
Caption: and 1097 DE genes in male NAc core, shell, and VTA (Fig. 2C, Table **S1**)  Supplementary Table 1

Paper: PMC8358005 (part 4 of 4)
